Paper: PMC9951931
Source: Rummagene, which extracts columns of genes from supplementary tables. Genes are given as human symbols even where the study used another organism, and not in the table's order.

Column: antibiotics-12-00291.nxml--Patterns_of_Resistance_Phenotypes
Caption: on surfaces (Table 2). We detected a total of 69 different phenotypic resistance patterns (**Table 3**)  Some resistance profiles in E. coli isolated from water, surface, carcass, and fecal samplesP50P51P52P53P54P59P60P61P62P63P64P65P66P67P68P69
Genes (8): ILK, ZNF398, TP53, ARHGEF7, POLD3, IL2RG, STXBP1, GTF2H4
